Source: Rummagene, which extracts columns of genes from supplementary tables. Genes are given as human symbols even where the study used another organism, and not in the table's order.

Genes (794): AADACL2 ABCG4 ABHD14A-ACY1 ABLIM3 ACER1 ACP7 ACTG2 ADAMTS15 ADAP2 ADGRD2 ADGRE2 ADGRF1 ADGRL2 AKAP12 AKAP6 ALDH1A3 ALDH1B1 ALDH3A1 ALDH3B2 ALDH4A1 ALDH7A1 ALOX12B ALOXE3 AMD1 ANK2 ANKRD22 ANKRD44 ANKRD65 ANO1 ANO8 ANXA1 AOX1 APBA1 APCDD1 APOBEC3A AQP9 ARHGAP25 ARHGAP30 ARHGAP40 ARHGDIB ARHGEF10L ARID5A ARL4C ARSB ASPRV1 ASXL2 ATG9B ATOSA ATP10B ATP12A ATP1B1 ATP2C2 ATP6V1C2 AURKB B3GAT2 B3GNT3 B3GNT5 B3GNT8 B4GALNT2 BDH1 BDKRB2 BHLHE41 BIRC2 BMP2 BNIP3L BOC BOD1L1 BPIFC BRCA2 BRIP1 BZW1 C15orf62 C1orf226 C2 C6orf15 C7orf57 CALB2 CALD1 CALHM5 CALML3 CARD14 CARHSP1 CASP14 CASP2 CAV1 CAVIN2 CBR1 CCDC80 CCL20 CCN1 CCN2 CCNA2 CCNB1 CCNB2 CCNJL CD320 CD44 CD68 CD99 CDC6 CDCA3 CDCA8 CDH16 CDK18 CDKN2A CDSN CDV3 CEMIP CENPF CENPO CENPS-CORT CEP55 CERS1 CERS3 CFB CGNL1 CHCHD10 CHEK1 CHI3L2 CHTF18 CIT CKLF CLCA2 CLCF1 CLDN12 CLDN17 CLDN4 CLDND1 CLIC5 CMBL CMTM3 CNEP1R1 CNFN CNKSR2 COL22A1 COL4A2 COX7C COXFA4L3 CPEB3 CPM CRACDL CRCT1 CRIP1 CRNN CSF1R CSF2RB CSPG4 CUEDC1 CX3CL1 CXCL14 CXCL6 CXXC5 CYB561D1 CYBRD1 CYFIP2 CYP1A1 CYP1A2 CYP1B1 CYP24A1 CYP4F12 CYP4F22 CYP4F3 CYSRT1 DAB2 DACT1 DAPP1 DCAF4 DCP2 DCPH1 DDAH2 DDIAS DEGS1 DEGS2 DENND2B DENND2C DEPDC1B DEPDC7 DEPP1 DGAT2 DHRS9 DIAPH3 DKK1 DLGAP5 DLX3 DLX5 DMKN DNAI3 DNAJB5 DNASE1L2 DOCK4 DOCK8 DOK1 DPYSL2 DRC10 DSC1 DSC2 DSG4 DTL DUOXA1 DUSP15 DYSF E2F2 EDARADD EEF1A2 EEF2K EFEMP1 EGR3 ELF3 ELF5 ELFN2 ELMOD1 ELOVL4 ENDOU ENTPD2 EOMES EPGN EPHA4 EPHX3 EPN3 EPS8L1 ERBB3 EREG ERVMER34-1 ESYT3 ETFRF1 ETV3L EXOSC5 FA2H FADS6 FAM110C FAM177A1 FAM219A FAM25A FAM25C FAM25G FAM43A FANCA FANCD2 FAT3 FAT4 FBN2 FCHSD1 FERMT1 FGF14 FGR FHOD3 FJX1 FLG FLG2 FLOT2 FLVCR2 FN1 FNDC4 FOXN1 FRMPD1 FRMPD4 FRY GALNT18 GAREM1 GAS1 GAS7 GASK1B GBA1 GCKR GCNT4 GCOM1 GDA GDPD3 GEMIN4 GGT6 GHR GINS4 GIPR GJA5 GJB4 GJC2 GLIS3 GLRX GLTP GNA12 GOLGA4 GOPC GPAT3 GPC4 GPNMB GPR155 GPR37 GPSM1 GRAMD2B GRB2 GRHL1 GSDMA GSR GUCD1 H4C14 H4C15 H4C5 HACD4 HASPIN HAUS7 HBEGF HCAR3 HEG1 HID1 HLA-G HMGB1 HMMR HMOX1 HOPX HPGD HPSE HSD11B2 HSD17B2 HSPG2 ICOSLG ID4 IFI6 IFIT2 IFIT3 IGFBP5 IGFN1 IL1B IL1RN IL27RA IL33R IL36G IL36RN IL37 IL38 INKA1 INSYN1 INSYN2B IPCEF1 IQGAP3 IRF1 ITGA4 ITGB6 ITGB7 ITM2A JADE1 JMJD7-PLA2G4B JRK KAT2B KCNJ5 KCNMB4 KCNN4 KCTD10 KCTD11 KDM2A KIAA0040 KIF11 KIF20A KIF23 KIF24 KIF26B KIF2C KIF4A KLF10 KLF5 KLHL13 KLK10 KLK12 KLK9 KLLN KLRG2 KNL1 KPRP KRT222 KRT23 KRT27 KRT33B KRT37 KRT78 KRT80 KRTAP2-3 KRTAP2-4 KRTDAP L1CAM L3HYPDH LAT2 LAYN LCE1C LCE1F LCE3A LCE3C LCE3D LCE3E LCN2 LFNG LGI3 LGR4 LIG1 LIPK LIPM LMO7 LNX1 LOC107983987 LOXL1 LRRC20 LTBP1 LTBP2 LY6G6C LYPD3 LYPD5 LYSET MAB21L4 MAD2L1 MAEA MAL MAMDC2 MAN2A2 MANSC1 MAP2K4 MAP3K8 MARCHF3 MAX MAZ MBOAT2 MCAM MCM10 MCM7 MCOLN2 MED29 METRNL MGAM MID1IP1 MIER3 MKI67 MMP1 MOB3B MOB3C MOCS1 MPZL3 MRAS MROH7 MRPL10 MT1E MT1X MT2A MTFP1 MTNAP1 MUCL3 MXRA5 MYBL1 MYBL2 MYCBPAP MYL9 MYLK MYO3B MYO5B MYZAP NAA30 NASP NAV3 NCAPG NCCRP1 NCF2 NCLN NDRG1 NDRG4 NEB NECTIN4 NEDD4L NEFL NEIL3 NETO1 NEURL1B NFATC2 NICN1 NIPAL3 NKPD1 NME1-NME2 NOG NPB NRG1 NT5DC3 OLFML3 OSR2 OTUB2 OVOL1 P3H2 PADI1 PALLD PALMD PAMR1 PANK1 PAPPA PAQR4 PARD3B PARD6B PARP10 PBX1 PBX4 PCDH7 PCDHGB6 PCDHGC4 PDGFC PDPN PEG10 PELI1 PEX11B PEX2 PGLYRP3 PGLYRP4 PHEX PI3 PIGV PIK3R3 PIM1 PIMREG PITX1 PKMYT1 PLA2G15 PLA2G2F PLA2G3 PLA2G4B PLA2G4D PLA2G4E PLA2G4F PLAUR PLBD1 PLEKHF1 PLK1 PLPP2 PNLIPRP3 PNPLA1 POC1A POF1B POLQ PORCN PPARD PPARGC1B PPM1H PPP2CA PPP2R2C PRDM1 PRDM11 PRICKLE2 PRKCH PRKCQ PRR9 PRSS22 PRSS27 PRSS3 PRSS8 PRXL2B PSG5 PSMB9 PSORS1C2 PTGER3 PTHLH PTTG1 PXDC1 PXDNL RAB7B RAD51D RANBP9 RAP1A RAP1GAP RAP1GAP2 RAPGEF3 RARRES1 RASGEF1B RASL10B RDH12 REEP1 RFC3 RGPD5 RGS2 RGS4 RHBG RHCG RHOBTB2 RHOF RNASE7 RNF222 RNF223 RNF224 RNF225 RNF39 RNF6 RPP25 RPTN RTL8B RUSF1 S100A12 S100A8 S100A9 S1PR3 S1PR5 SACK1D SAMD4A SAMD8 SBSN SCARA3 SCHIP1 SCLY SCN4B SCN8A SCNN1B SCNN1D SCNN1G SDCBP2 SDK1 SDR9C7 SEMA3A SEMA3E SEMA6C SEMA7A SEPTIN9 SERPINB13 SERPINB2 SERPINB3 SERPINB9 SERPINE2 SET SFTA2 SGK1 SH3BP4 SH3RF2 SHANK1 SHCBP1 SIPA1L3 SLC15A2 SLC16A2 SLC16A9 SLC1A3 SLC22A5 SLC25A10 SLC25A45 SLC26A9 SLC28A3 SLC2A3 SLC35F3 SLC37A2 SLC38A3 SLC39A2 SLC39A8 SLC43A3 SLC46A3 SLC5A1 SLC6A14 SLCO4A1 SLIT2 SMIM34 SMIM5 SMPD3 SNAI1 SNCA SNRK SNRNP25 SNX15 SNX24 SORBS2 SOX6 SPARC SPATA33 SPATA6L SPG21 SPINK7 SPNS2 SPRR1A SPRR1B SPRR2A SPRR2B SPRR2D SPRR2E SPRR2F SPRR2G SPRR3 SPRR4 SPRR5 SPSB1 SPTBN5 SPTSSB ST3GAL5 STARD10 STARD13 STEAP4 STMN1 STRA6 STYK1 SUGCT SULT2B1 SUSD3 SYCN SYNC SYNJ2BP-COX16 SYNM TAC1 TACC3 TAGLN TAGLN3 TBC1D3L TCF4 TCP11L2 TDRD9 TEDC1 TENM4 TEX2 TFRC TGFB2 TGM1 TGM2 TGM3 TGM4 TGM5 THBS1 THBS2 THSD4 THSD7B THY1 TIGD7 TIMP1 TIPE3 TK1 TLCD3A TLL1 TLL2 TMCC2 TMEM120B TMEM184A TMEM45B TMEM86A TMEM98 TMPRSS11F TMPRSS13 TMPRSS4 TNC TNFSF15 TNIK TNNT2 TNS3 TOMM6 TP53 TP53AIP1 TPCN1 TPM1 TPRG1 TPTEP2-CSNK1E TPX2 TRAIP TREM2 TRIM47 TRIM6-TRIM34 TRIP13 TROAP TRPV3 TSEN15 TTC39A TTLL3 TTYH2 UBASH3B UBE2C UGCG UGT1A1 UGT1A4 UGT1A9 UNC13D UPP1 USP2 VASN VIM VIPR1 VSIG10L WDR76 WFDC5 WNT7B WSB1 XKRX ZBED1 ZDHHC21 ZNF140 ZNF157 ZNF165 ZNF17 ZNF185 ZNF254 ZNF283 ZNF324 ZNF324B ZNF329 ZNF346 ZNF418 ZNF48 ZNF584 ZNF611 ZNF620 ZNF681 ZNF750 ZNF791 ZNF83 ZNF91 ZWINT
Column: 41423_2025_1264_MOESM4_ESM.xlsx-Table_S1-Table_S1_List_of_the_differentially_expressed_genes_in_NHEKs_treated_with_siNC_FICZ_versus_siNC_DMSO

Genes (793): AADACL2 ABCG4 ABHD14A-ACY1 ABLIM3 ACER1 ACP7 ACTG2 ADAMTS15 ADAP2 ADGRD2 ADGRE2 ADGRF1 ADGRL2 AKAP12 AKAP6 ALDH1A3 ALDH1B1 ALDH3A1 ALDH3B2 ALDH4A1 ALDH7A1 ALOX12B ALOXE3 AMD1 ANK2 ANKRD22 ANKRD44 ANKRD65 ANO1 ANO8 ANXA1 AOX1 APBA1 APCDD1 APOBEC3A AQP9 ARHGAP25 ARHGAP30 ARHGAP40 ARHGDIB ARHGEF10L ARID5A ARL4C ARSB ASPRV1 ASXL2 ATG9B ATOSA ATP10B ATP12A ATP1B1 ATP2C2 ATP6V1C2 AURKB B3GAT2 B3GNT3 B3GNT5 B3GNT8 B4GALNT2 BDH1 BDKRB2 BHLHE41 BIRC2 BMP2 BNIP3L BOC BOD1L1 BORCS8-MEF2B BPIFC BRCA2 BRIP1 BZW1 C15orf62 C1orf226 C2 C6orf15 C7orf57 CALB2 CALD1 CALHM5 CALML3 CARD14 CARHSP1 CASP14 CASP2 CAV1 CAVIN2 CBR1 CCDC80 CCL20 CCN1 CCN2 CCNA2 CCNB1 CCNB2 CCNJL CD320 CD44 CD68 CD99 CDC6 CDCA3 CDCA8 CDH16 CDK18 CDKN2A CDSN CDV3 CEMIP CENPF CENPO CENPS-CORT CEP55 CERS1 CERS3 CFB CGNL1 CHCHD10 CHEK1 CHI3L2 CHTF18 CIT CKLF CLCA2 CLCF1 CLDN12 CLDN17 CLDN4 CLDND1 CLIC5 CMBL CMTM3 CNEP1R1 CNFN CNKSR2 COL22A1 COL4A2 COX7C COXFA4L3 CPEB3 CPM CRACDL CRCT1 CRIP1 CRNN CSF1R CSF2RB CSPG4 CTAGE8 CUEDC1 CX3CL1 CXCL14 CXCL6 CXXC5 CYB561D1 CYBRD1 CYFIP2 CYP1A1 CYP1A2 CYP1B1 CYP24A1 CYP4F12 CYP4F22 CYP4F3 CYSRT1 DAB2 DACT1 DAPP1 DCAF4 DCP2 DCPH1 DDAH2 DDIAS DEGS1 DEGS2 DENND2B DENND2C DEPDC1B DEPDC7 DEPP1 DGAT2 DHRS9 DIAPH3 DKK1 DLGAP5 DLX3 DLX5 DMKN DNAI3 DNAJB5 DNASE1L2 DOCK4 DOCK8 DOK1 DPYSL2 DRC10 DSC1 DSC2 DSG4 DTL DUOXA1 DUSP15 DYSF E2F2 EDARADD EEF1A2 EEF2K EFEMP1 EGR3 ELF3 ELF5 ELFN2 ELMOD1 ELOVL4 ENDOU ENTPD2 EOMES EPGN EPHA4 EPHX3 EPN3 EPS8L1 ERBB3 EREG ERVMER34-1 ESYT3 ETFRF1 ETV3L EXOSC5 FA2H FADS6 FAM110C FAM177A1 FAM219A FAM25A FAM25C FAM25G FAM43A FANCA FANCD2 FAT3 FAT4 FBN2 FCHSD1 FERMT1 FGF14 FGR FHOD3 FJX1 FLG FLG2 FLOT2 FLVCR2 FN1 FNDC4 FOXN1 FRMPD1 FRMPD4 FRY GALNT18 GAREM1 GAS1 GAS7 GASK1B GBA1 GCKR GCNT4 GCOM1 GDA GDPD3 GEMIN4 GGT6 GHR GINS4 GIPR GJA5 GJB4 GJC2 GLIS3 GLRX GLTP GNA12 GOLGA4 GOPC GPAT3 GPC4 GPNMB GPR155 GPR37 GPSM1 GRAMD2B GRB2 GRHL1 GSDMA GSR GUCD1 H4C14 H4C15 H4C5 HACD4 HASPIN HAUS7 HBEGF HCAR3 HEG1 HID1 HLA-G HMGB1 HMMR HMOX1 HOPX HPGD HPSE HSD11B2 HSD17B2 HSPG2 ICOSLG ID4 IFI6 IFIT2 IFIT3 IGFBP5 IGFN1 IL1B IL1RN IL27RA IL33R IL36G IL36RN IL37 IL38 INKA1 INSYN1 INSYN2B IPCEF1 IQGAP3 IRF1 ITGA4 ITGB6 ITGB7 ITM2A JADE1 JMJD7-PLA2G4B JRK KAT2B KCNJ5 KCNMB4 KCNN4 KCTD10 KCTD11 KDM2A KIAA0040 KIF11 KIF20A KIF23 KIF24 KIF26B KIF2C KIF4A KLF10 KLF5 KLHL13 KLK10 KLK12 KLK9 KLLN KLRG2 KNL1 KPRP KRT222 KRT23 KRT27 KRT33B KRT37 KRT78 KRT80 KRTAP2-3 KRTAP2-4 KRTDAP L1CAM L3HYPDH LAT2 LAYN LCE1C LCE1F LCE3A LCE3C LCE3D LCE3E LCN2 LFNG LGI3 LGR4 LIG1 LIPK LIPM LMO7 LNX1 LOXL1 LRRC20 LTBP1 LTBP2 LY6G6C LYPD3 LYPD5 LYSET MAB21L4 MAD2L1 MAEA MAL MAMDC2 MAN2A2 MANSC1 MAP2K4 MAP3K8 MAX MAZ MBOAT2 MCAM MCM10 MCM7 MCOLN2 MED29 METRNL MGAM MID1IP1 MIER3 MKI67 MMP1 MOB3B MOB3C MOCS1 MPZL3 MRAS MROH7 MRPL10 MT1E MT1X MT2A MTFP1 MTNAP1 MUCL3 MXRA5 MYBL1 MYBL2 MYCBPAP MYL9 MYLK MYO3B MYO5B MYZAP NAA30 NASP NAV3 NCAPG NCCRP1 NCF2 NCLN NDRG1 NDRG4 NEB NECTIN4 NEDD4L NEFL NEIL3 NETO1 NEURL1B NFATC2 NICN1 NIPAL3 NKPD1 NME1-NME2 NOG NPB NRG1 NT5DC3 OLFML3 OSR2 OTUB2 OVOL1 P3H2 PADI1 PALLD PALM2AKAP2 PALMD PAMR1 PANK1 PAPPA PAQR4 PARD3B PARD6B PARP10 PBX1 PBX4 PCDH7 PCDHGB6 PCDHGC4 PDGFC PDPN PEG10 PELI1 PEX11B PEX2 PGLYRP3 PGLYRP4 PHEX PI3 PIGV PIK3R3 PIM1 PIMREG PITX1 PKMYT1 PLA2G15 PLA2G2F PLA2G3 PLA2G4B PLA2G4D PLA2G4E PLA2G4F PLAUR PLBD1 PLEKHF1 PLK1 PLPP2 PNLIPRP3 PNPLA1 POC1A POF1B POLQ PORCN PPARD PPARGC1B PPM1H PPP2CA PPP2R2C PRDM1 PRDM11 PRICKLE2 PRKCH PRKCQ PRR9 PRSS22 PRSS27 PRSS3 PRSS8 PRXL2B PSG5 PSMB9 PSORS1C2 PTGER3 PTHLH PTTG1 PXDC1 PXDNL RAB7B RAD51D RANBP9 RAP1A RAP1GAP RAP1GAP2 RAPGEF3 RARRES1 RASGEF1B RASL10B RDH12 REEP1 RFC3 RGPD5 RGS2 RGS4 RHBG RHCG RHOBTB2 RHOF RNASE7 RNF222 RNF223 RNF224 RNF225 RNF39 RNF6 RPP25 RPTN RTL8B RUSF1 S100A12 S100A8 S100A9 S1PR3 S1PR5 SACK1D SAMD4A SAMD8 SBSN SCARA3 SCHIP1 SCLY SCN4B SCN8A SCNN1B SCNN1D SCNN1G SDCBP2 SDK1 SDR9C7 SEMA3A SEMA3E SEMA6C SEMA7A SERPINB13 SERPINB2 SERPINB3 SERPINB9 SERPINE2 SET SFTA2 SGK1 SH3BP4 SH3RF2 SHANK1 SHCBP1 SIPA1L3 SLC15A2 SLC16A2 SLC16A9 SLC1A3 SLC22A5 SLC25A10 SLC25A45 SLC26A9 SLC28A3 SLC2A3 SLC35F3 SLC37A2 SLC38A3 SLC39A2 SLC39A8 SLC43A3 SLC46A3 SLC5A1 SLC6A14 SLCO4A1 SLIT2 SMIM5 SMPD3 SNAI1 SNCA SNRK SNRNP25 SNX15 SNX24 SOD2 SORBS2 SOX6 SPARC SPATA33 SPATA6L SPG21 SPINK7 SPNS2 SPRR1A SPRR1B SPRR2A SPRR2B SPRR2D SPRR2E SPRR2F SPRR2G SPRR3 SPRR4 SPRR5 SPSB1 SPTBN5 SPTSSB ST3GAL5 STARD10 STARD13 STEAP4 STMN1 STRA6 STYK1 SUGCT SULT2B1 SUSD3 SYCN SYNC SYNJ2BP-COX16 SYNM TAC1 TACC3 TAGLN TAGLN3 TBC1D3L TCF4 TCP11L2 TDRD9 TEDC1 TENM4 TEX2 TFRC TGFB2 TGM1 TGM2 TGM3 TGM4 TGM5 THBS1 THBS2 THSD4 THSD7B THY1 TIGD7 TIMP1 TIPE3 TK1 TLCD3A TLL1 TLL2 TMCC2 TMEM120B TMEM184A TMEM45B TMEM86A TMEM98 TMPRSS11F TMPRSS13 TMPRSS4 TNC TNFSF15 TNIK TNNT2 TNS3 TOMM6 TP53 TP53AIP1 TPCN1 TPM1 TPRG1 TPX2 TRAIP TREM2 TRIM47 TRIM6-TRIM34 TRIP13 TROAP TRPV3 TSEN15 TTC39A TTLL3 TTYH2 UBASH3B UBE2C UGCG UGT1A1 UGT1A4 UGT1A9 UNC13D UPP1 USP2 VASN VIM VIPR1 VSIG10L WDR76 WFDC5 WNT7B WSB1 XKRX ZBED1 ZDHHC21 ZNF140 ZNF157 ZNF165 ZNF17 ZNF185 ZNF254 ZNF283 ZNF324 ZNF324B ZNF329 ZNF346 ZNF418 ZNF48 ZNF584 ZNF611 ZNF620 ZNF681 ZNF750 ZNF791 ZNF83 ZNF91 ZWINT
Column: 41423_2025_1264_MOESM4_ESM.xlsx-Table_S1-Unnamed_7

Genes (806): ABCG2 ACAA2 ACADS ACAT2 ACBD5 ACOT11 ACP5 ACP7 ACTR1A ACTR3B ADGRG6 ADIRF ADM AFF1 AGER AIDA AJM1 AKAP12 AKR1C3 ALG11 AMN AMY2B ANKRD13B ANKRD13C ANKRD26 ANO1 ANO4 ANP32B ANP32E ANTXR2 ANXA8 ANXA9 AOC2 AP3B2 APBB1 APOBEC3G ARG2 ARHGAP11A ARHGAP25 ARHGAP30 ARK2C ARL6IP5 ARMCX3 ARNT2 ARPC5L ARPP19 ARSB ASF1A ASNSD1 ASPNAT ASPRV1 ATG3 ATL2 ATP11C ATP6V1A ATP6V1D ATP7A AZGP1 B3GNT5 B4GALT1 BAMBI BAZ1B BBC3 BBS9 BCL11A BCL7A BIN1 BMP8B BORCS7 BORCS8 BPGM BPIFC BRD3OS BRIP1 BSN BSPRY BTBD19 BTBD3 BZW2 C18orf54 C19orf47 C1orf226 C6orf89 CA13 CA2 CALB2 CALCRL CALHM5 CALM2 CALM3 CALML5 CAMKK2 CAPN14 CAPN3 CARD18 CARD6 CASP1 CASP2 CAVIN2 CAVIN3 CBLB CCDC117 CCDC14 CCDC51 CCDC68 CCDC69 CCDC8 CCDC80 CCL5 CCNB3 CCNYL1 CD79A CDC37L1 CDIP1 CDK11B CDK6 CDK7 CDKN1C CDSN CEBPD CEMP1 CENPS-CORT CEP55 CEP97 CERS1 CES3 CETN2 CFAP298-TCP10L CFB CFL2 CHEK1 CHIC1 CHMP6 CHP2 CHPT1 CHST11 CHST14 CHST3 CHURC1-FNTB CIDEA CKB CLCA4 CLDN15 CNN2 CNTNAP1 COA6 COL4A1 COL8A1 COMMD9 COPS7B COQ8A CORO7-PAM16 COX20 CPA4 CPLX1 CPQ CPSF1 CPT1C CREBL2 CRISPLD2 CSF3 CSNK2B CSRP1 CST6 CTNNB1 CTSE CTSV CTSZ CTTNBP2 CXCL10 CXCL11 CXCL2 CXCL3 CXCR2 CXXC5 CYBRD1 CYP1B1 CYP4F22 DAB2 DBNDD1 DCBLD2 DCP2 DDIT4 DDX60 DEFB103A DEFB103B DENND1B DENND2D DEPDC1 DERL1 DHDH DHX33 DIXDC1 DLC1 DMTN DMWD DNMBP DNTTIP2 DOCK11 DOCK4 DOCK8 DPYSL2 DUSP15 DUSP2 DYNC2LI1 DYSF EBAG9 ECI1 EDAR EEF1A1 EEF2 EFCAB8 EFNB2 EFR3A EGLN3 EGR1 EHD1 EIF3J EIF4A2 EIF4E3 EIF5A2 ELK3 ELK4 EMC4 EMC6 ENO2 ENTPD2 ENTPD3 EOMES EPB41L5 EPHA8 EREG ERI2 ESYT1 ETS2 ETV3L EVPL FAABTP FAM107B FAM114A1 FAM171B FAM216A FAM86B1 FBXL16 FBXO33 FBXO8 FECH FEZ1 FEZ2 FGFRL1 FIG4 FKBP1B FLG2 FLVCR1 FLVCR2 FMC1 FMC1-LUC7L2 FNBP1 FNDC4 FOSB FOXP2 FRAT2 FRMPD1 FRYL FUCA1 FUT8 FZD1 FZD4 G3BP2 GAB1 GALM GALNT11 GANAB GBP1 GCA GCLC GCNA GDF5 GEMIN4 GGH GHR GINM1 GJB4 GLE1 GLIPR2 GNA15 GNAO1 GNB1L GNB4 GNE GNG10 GOLGA4 GOLGA8A GOLGA8B GOLGB1 GPT2 GREM1 GSTT2 GSTT2B GTF2I GUCA1B H2AC25 HACD4 HADH HAUS1 HCFC2 HDHD2 HEATR3 HEPHL1 HES5 HES7 HIC1 HMOX1 HOMER2 HOMER3 HOOK1 HPF1 HR HSCB HSD17B12 HSD17B14 HSDL2 HTATSF1 HTD2 IDI1 IDS IER2 IFIT1 IFIT2 IFIT3 IFNAR1 IFT57 IGFBP3 IGFL3 IL12RB2 IL1R1 IL1R2 IL38 IL3RA INO80 INPP5J IRS2 ISCA2 ITGA2 ITGB6 ITPRIPL1 JMJD4 KAT2B KATNAL1 KCNJ14 KCNJ15 KCTD13 KCTD17 KCTD21 KIAA0513 KIF1C KIF26B KLF12 KLF8 KLHL13 KLHL31 KLK6 KLRG2 KPRP KRABD1 KRT1 KRT75 KRT77 KRT78 KRT9 L1TD1 LAMP3 LAMTOR1 LCE1A LCE2A LCE2B LCE2C LCE2D LCE3D LCE3E LCE6A LCOR LEMD1 LETMD1 LGI2 LMBR1 LMBRD1 LMLN LMO7 LOC102724428 LOC122526780 LOX LPCAT2 LTB4R LTBP1 LY6D LY6G6C LYNX1 LYPD6 LYPLA1 M6PR MAGEE1 MAGEH1 MAGIX MAGT1 MAN1A1 MANEAL MAP2K4 MAPK11 MAPK15 MAPK8IP2 MARCHF2 MAVS MBNL3 MCRIP2 MCUB MDFIC MED21 MED30 MESD MEX3A MEX3D MGAM2 MICAL2 MLPH MMP1 MMP10 MOB3C MOGS MPP3 MRM1 MRPL34 MRPL36 MRPL44 MRPS35 MSL3 MT1E MT1X MTA1 MTSS2 MUC1 MUCL1 MXRA5 MYCL MYL9 MYLK MYORG NABP1 NABP2 NACAD NADK2 NAGK NALF2 NAP1L5 NCALD NCAPG NCAPH NCEH1 NDRG2 NDUFB1 NEDD4 NEFL NEK7 NFKBIB NFU1 NGFR NICN1 NOPCHAP1 NPAS2 NPB NPDC1 NPEPPS NPFF NPIPB11 NPIPB12 NPIPB5 NPM1 NPRL3 NR1D1 NR1D2 NR2C2AP NRG1 NRP1 NRP2 NSL1 NT5DC3 NT5M NXPE3 OASL OGFR OLFML3 ONECUT3 ORAI2 OSCP1 OTUD7A OVGP1 P2RX5 P2RY2 P3H2 PAQR4 PCDHGA11 PCDHGA12 PCK2 PCLO PCNX3 PDP2 PDPK1 PEG3 PER1 PEX11B PGM2L1 PGP PHACTR2 PHACTR3 PHF23 PHLDB1 PI3 PIGK PIK3C2G PIP4K2C PITX1 PKIA PLA2G15 PLA2G2F PLA2G4F PLA2G7 PLAAT3 PLAT PLCXD1 PLCXD2 PLEKHG6 PLOD2 PMF1 PODXL2 POLG2 POP4 POPDC1 POU3F1 PPAN-P2RY11 PPFIA3 PPP1R12A PPP1R3C PRB2 PRDM8 PRELID2 PRKCH PRMT6 PRMT8 PROSER2 PRR9 PRRG1 PRSS23 PRXL2A PRXL2C PSMA7 PSME4 PSTPIP1 PTAFR PTGES PTPRZ1 PXDC1 QPRT QSOX2 RAB15 RAB22A RAB6B RAB9B RALGAPA2 RAP1A RAPGEFL1 RASSF3 RASSF8 RBBP5 RBM47 RBMS1 RC3H2 RDX REEP1 RGS10 RGS16 RIPK3 RND3 RNF168 RNF6 RNFT1 ROBO4 RPTN RRM2B RSAD2 RTCA RTF2 RTL5 RUNDC3A RUSF1 RWDD2B S100A7 S100P SACK1A SACK1C SALL2 SALL4 SAMHD1 SANBR SARNP SCAMP1 SCARB2 SCCPDH SCHIP1 SCP2 SDC4 SDR9C7 SEC24A SELENOP SEMA3D SEPTIN5 SERPINB1 SERPINE1 SERTAD4 SESN2 SFR1 SFRP1 SH2D1B SH3RF1 SH3TC2 SHISA4 SHQ1 SHROOM2 SIK1 SKAP2 SKIL SLAMF7 SLC16A9 SLC25A20 SLC25A4 SLC2A6 SLC30A6 SLC35D2 SLC43A2 SLC45A3 SLC46A3 SLC5A1 SLC66A2 SLC67A2 SLC68A1 SLC6A8 SLCO4A1 SMIM10L2B SMPD3 SNRNP25 SNX16 SNX24 SNX3 SPAG1 SPART SPMIP4 SPNS2 SPOCD1 SPRR2E SPRR2G SPRR4 SPRR5 SPSB1 SPTY2D1 SREK1 SRP14 ST3GAL5 STARD13 STARD3NL STC2 STIMATE-MUSTN1 STK26 STMN1 STMN3 STRN STX12 SULT1A1 SUPT16H SUSD3 SYNC SYNPO SYNRG SYT16 SYT8 SYTL4 TAB2 TAF2 TAGLN TANK TBC1D14 TBC1D3L TCEAL7 TCTN2 TEAD2 TEC TERF2IP TEX2 TFAP4 TFCP2L1 TGIF2-RAB5IF TGM2 THAP12 THBD THBS4 THY1 TICAM2 TIGD7 TK1 TLL2 TLR3 TMCC1 TMCC2 TMEM109 TMEM120B TMEM139 TMEM14A TMEM198 TMEM200A TMEM216 TMEM238L TMEM267 TMEM70 TMEM86A TMPRSS11E TMPRSS9 TNIK TNNI2 TOMM40L TOP1MT TOPORS TP53BP2 TPM4 TPRN TPX2 TREX1 TRIM16 TRIM34 TRIML2 TRIOBP TRPM6 TSC22D3 TSPAN15 TSPAN3 TTLL7 TUBA1A TUBB3 TUBB6 TUT1 TWF1 TXNDC12 TXNIP UBASH3B UBE2O UBR1 UGT1A10 UGT8 USO1 UST VAMP7 VEZT VGF VPS33A VPS35 VSIG10 VSIG10L VWA1 WBP1L WDR76 WDR89 WEE1 WFDC12 YEATS4 YJEFN3 ZBTB16 ZBTB5 ZBTB9 ZCCHC3 ZCWPW1 ZDHHC11 ZDHHC2 ZFAND6 ZKSCAN7 ZNF138 ZNF24 ZNF253 ZNF26 ZNF267 ZNF280B ZNF281 ZNF318 ZNF324 ZNF395 ZNF441 ZNF473 ZNF501 ZNF502 ZNF589 ZNF616 ZNF620 ZNF627 ZNF667 ZNF70 ZNF783 ZNF792 ZSCAN23 ZSCAN29 ZW10
Column: 41423_2025_1264_MOESM4_ESM.xlsx-Table_S4-Table_S4_List_of_the_differentially_expressed_genes_in_NHEKs_treated_with_siOVOL1_DMSO_versus_siNC_DMSO

Genes (803): ABCG2 ACAA2 ACADS ACAT2 ACBD5 ACOT11 ACP5 ACP7 ACTR1A ACTR3B ADGRG6 ADIRF ADM AFF1 AGER AIDA AJM1 AKAP12 AKR1C3 ALG11 AMN AMY2B ANKRD13B ANKRD13C ANKRD26 ANO1 ANO4 ANP32B ANP32E ANTXR2 ANXA8 ANXA9 AOC2 AP3B2 APBB1 APOBEC3G ARG2 ARHGAP11A ARHGAP25 ARHGAP30 ARK2C ARL6IP5 ARMCX3 ARNT2 ARPC5L ARPP19 ARSB ASF1A ASNSD1 ASPNAT ASPRV1 ATG3 ATL2 ATP11C ATP6V1A ATP6V1D ATP7A AZGP1 B3GNT5 B4GALT1 BAMBI BAZ1B BBC3 BBS9 BCL11A BCL7A BIN1 BMP8B BORCS7 BORCS8 BPGM BPIFC BRD3OS BRIP1 BSN BSPRY BTBD19 BTBD3 BZW2 C18orf54 C19orf47 C1orf226 C6orf89 CA13 CA2 CALB2 CALCRL CALHM5 CALM2 CALM3 CALML5 CAMKK2 CAPN14 CAPN3 CARD18 CARD6 CASP1 CASP2 CAVIN2 CAVIN3 CBLB CCDC117 CCDC14 CCDC51 CCDC68 CCDC69 CCDC8 CCDC80 CCL5 CCNB3 CCNYL1 CD79A CDC37L1 CDIP1 CDK11B CDK6 CDK7 CDKN1C CDSN CEBPD CEMP1 CENPS-CORT CEP55 CEP97 CERS1 CES3 CETN2 CFB CFL2 CHEK1 CHIC1 CHMP6 CHP2 CHPT1 CHST11 CHST14 CHST3 CHURC1-FNTB CIDEA CKB CLCA4 CLDN15 CNN2 CNTNAP1 COA6 COL4A1 COL8A1 COMMD9 COPS7B COQ8A CORO7-PAM16 COX20 CPA4 CPLX1 CPQ CPSF1 CPT1C CREBL2 CRISPLD2 CSF3 CSNK2B CSRP1 CST6 CTNNB1 CTSE CTSV CTSZ CTTNBP2 CXCL10 CXCL11 CXCL2 CXCL3 CXCR2 CXXC5 CYBRD1 CYP1B1 CYP4F22 DAB2 DBNDD1 DCBLD2 DCP2 DDIT4 DDX60 DEFB103A DEFB103B DENND1B DENND2D DEPDC1 DERL1 DHDH DHX33 DIXDC1 DLC1 DMTN DMWD DNMBP DNTTIP2 DOCK11 DOCK4 DOCK8 DPYSL2 DUSP15 DUSP2 DYNC2LI1 DYSF EBAG9 ECI1 EDAR EEF1A1 EEF2 EFCAB8 EFNB2 EFR3A EGLN3 EGR1 EHD1 EIF3J EIF4A2 EIF4E3 EIF5A2 ELK3 ELK4 EMC4 EMC6 ENO2 ENTPD2 ENTPD3 EOMES EPB41L5 EPHA8 EREG ERI2 ESYT1 ETS2 ETV3L EVPL FAABTP FAM107B FAM114A1 FAM171B FAM216A FAM86B1 FBXL16 FBXO33 FBXO8 FECH FEZ1 FEZ2 FGFRL1 FIG4 FKBP1B FLG2 FLVCR1 FLVCR2 FMC1 FMC1-LUC7L2 FNBP1 FNDC4 FOSB FOXP2 FRAT2 FRMPD1 FRYL FUCA1 FUT8 FZD1 FZD4 G3BP2 GAB1 GALM GALNT11 GANAB GBP1 GCA GCLC GCNA GDF5 GEMIN4 GGH GHR GINM1 GJB4 GLE1 GLIPR2 GNA15 GNAO1 GNB1L GNB4 GNE GNG10 GOLGA4 GOLGA8A GOLGA8B GOLGB1 GPT2 GREM1 GSTT2 GSTT2B GTF2I GUCA1B H2AC25 HACD4 HADH HAUS1 HCFC2 HDHD2 HEATR3 HEPHL1 HES5 HES7 HIC1 HMOX1 HOMER2 HOMER3 HOOK1 HPF1 HR HSCB HSD17B12 HSD17B14 HSDL2 HTATSF1 HTD2 IDI1 IDS IER2 IFIT1 IFIT2 IFIT3 IFNAR1 IFT57 IGFBP3 IGFL3 IL12RB2 IL1R1 IL1R2 IL38 IL3RA INO80 INPP5J IRS2 ISCA2 ITGA2 ITGB6 ITPRIPL1 JMJD4 KAT2B KATNAL1 KCNJ14 KCNJ15 KCTD13 KCTD17 KCTD21 KIAA0513 KIF1C KIF26B KLF12 KLF8 KLHL13 KLHL31 KLK6 KLRG2 KPRP KRABD1 KRT1 KRT75 KRT77 KRT78 KRT9 L1TD1 LAMP3 LAMTOR1 LCE1A LCE2A LCE2B LCE2C LCE2D LCE3D LCE3E LCE6A LCOR LEMD1 LETMD1 LGI2 LMBR1 LMBRD1 LMLN LMO7 LOX LPCAT2 LTB4R LTBP1 LY6D LY6G6C LYNX1 LYPD6 LYPLA1 M6PR MAGEE1 MAGEH1 MAGIX MAGT1 MAN1A1 MANEAL MAP2K4 MAPK11 MAPK15 MAPK8IP2 MAVS MBNL3 MCRIP2 MCUB MDFIC MED21 MED30 MESD MEX3A MEX3D MGAM2 MICAL2 MICOS10-NBL1 MLPH MMP1 MMP10 MOB3C MOGS MPP3 MRM1 MRPL34 MRPL36 MRPL44 MRPS35 MSL3 MT1E MT1X MTA1 MTSS2 MUC1 MUCL1 MXRA5 MYCL MYL9 MYLK MYORG NABP1 NABP2 NACAD NADK2 NAGK NALF2 NAP1L5 NCALD NCAPG NCAPH NCEH1 NDRG2 NDUFB1 NEDD4 NEFL NEK7 NFKBIB NFU1 NGFR NICN1 NOPCHAP1 NPAS2 NPB NPDC1 NPEPPS NPFF NPIPB11 NPIPB12 NPIPB5 NPM1 NPRL3 NR1D1 NR1D2 NR2C2AP NRG1 NRP1 NRP2 NSL1 NT5DC3 NT5M NXPE3 OASL OGFR OLFML3 ONECUT3 ORAI2 OSCP1 OTUD7A OVGP1 P2RX5 P2RY2 P3H2 PALM2AKAP2 PAQR4 PCDHGA11 PCDHGA12 PCK2 PCLO PCNX3 PDP2 PDPK1 PEG3 PER1 PEX11B PGM2L1 PGP PHACTR2 PHACTR3 PHF23 PHLDB1 PI3 PIGK PIK3C2G PIP4K2C PITX1 PKIA PLA2G15 PLA2G2F PLA2G4F PLA2G7 PLAAT3 PLAT PLCXD1 PLCXD2 PLEKHG6 PLOD2 PMF1 PODXL2 POLG2 POP4 POPDC1 POU3F1 PPAN-P2RY11 PPFIA3 PPP1R12A PPP1R3C PRB2 PRDM8 PRELID2 PRKCH PRMT6 PRMT8 PROSER2 PRR9 PRRG1 PRSS23 PRXL2A PRXL2C PSMA7 PSME4 PSTPIP1 PTAFR PTGES PTPRZ1 PXDC1 QPRT QSOX2 RAB15 RAB22A RAB6B RAB9B RALGAPA2 RAP1A RAPGEFL1 RASSF3 RASSF8 RBBP5 RBM47 RBMS1 RC3H2 RDX REEP1 RGS10 RGS16 RIPK3 RND3 RNF168 RNF6 RNFT1 ROBO4 RPTN RRM2B RSAD2 RTCA RTF2 RTL5 RUNDC3A RUSF1 RWDD2B S100A7 S100P SACK1A SACK1C SALL2 SALL4 SAMHD1 SANBR SARNP SCAMP1 SCARB2 SCCPDH SCHIP1 SCP2 SDC4 SDR9C7 SEC24A SELENOP SEMA3D SERPINB1 SERPINE1 SERTAD4 SESN2 SFR1 SFRP1 SH2D1B SH3RF1 SH3TC2 SHISA4 SHQ1 SHROOM2 SIK1 SKAP2 SKIL SLAMF7 SLC16A9 SLC25A20 SLC25A4 SLC2A6 SLC30A6 SLC35D2 SLC43A2 SLC45A3 SLC46A3 SLC5A1 SLC66A2 SLC67A2 SLC68A1 SLC6A8 SLCO4A1 SMIM10L2B SMPD3 SNRNP25 SNX16 SNX24 SNX3 SPAG1 SPART SPMIP4 SPNS2 SPOCD1 SPRR2E SPRR2G SPRR4 SPRR5 SPSB1 SPTY2D1 SREK1 SRP14 ST3GAL5 STARD13 STARD3NL STC2 STIMATE-MUSTN1 STK26 STMN1 STMN3 STRN STX12 SULT1A1 SUPT16H SUSD3 SYNC SYNPO SYNRG SYT16 SYT8 SYTL4 TAB2 TAF2 TAGLN TANK TBC1D14 TBC1D3L TCEAL7 TCTN2 TEAD2 TEC TERF2IP TEX2 TFAP4 TFCP2L1 TGIF2-RAB5IF TGM2 THAP12 THBD THBS4 THY1 TICAM2 TIGD7 TK1 TLL2 TLR3 TMCC1 TMCC2 TMEM109 TMEM120B TMEM139 TMEM14A TMEM198 TMEM200A TMEM216 TMEM238L TMEM267 TMEM70 TMEM86A TMPRSS11E TMPRSS9 TNIK TNNI2 TOMM40L TOP1MT TOPORS TP53BP2 TPM4 TPRN TPX2 TREX1 TRIM16 TRIM34 TRIML2 TRIOBP TRPM6 TSC22D3 TSPAN15 TSPAN3 TTLL7 TUBA1A TUBB3 TUBB6 TUT1 TWF1 TXNDC12 TXNIP UBASH3B UBE2O UBR1 UGT1A10 UGT8 USO1 UST VAMP7 VEZT VGF VPS33A VPS35 VSIG10 VSIG10L VWA1 WBP1L WDR76 WDR89 WEE1 WFDC12 YEATS4 YJEFN3 ZBTB16 ZBTB5 ZBTB9 ZCCHC3 ZCWPW1 ZDHHC11 ZDHHC2 ZFAND6 ZKSCAN7 ZNF138 ZNF24 ZNF253 ZNF26 ZNF267 ZNF280B ZNF281 ZNF318 ZNF324 ZNF395 ZNF441 ZNF473 ZNF501 ZNF502 ZNF589 ZNF616 ZNF620 ZNF627 ZNF667 ZNF70 ZNF783 ZNF792 ZSCAN23 ZSCAN29 ZW10
Column: 41423_2025_1264_MOESM4_ESM.xlsx-Table_S4-Unnamed_7

Genes (1203): ABCG2 ABCG4 ABHD10 ABHD5 ABHD8 ACAA2 ACADS ACBD5 ACOT11 ACOX1 ACP7 ACTR3B ACYP2 ADAMTS15 ADAMTS7 ADARB1 ADD3 ADGRF1 ADGRL1 ADSL AFG2B AGO4 AGR2 AIDA AIFM2 AJAP1 AK2 AK9 AKAP12 AKTIP ALDH5A1 ALG11 ALOX12B ALOX15B AMD1 AMN AMPD2 AMPD3 AMY2B ANKLE1 ANKMY1 ANKRD13B ANKRD13C ANKRD22 ANKRD34A ANKRD49 ANP32B ANP32E ANTXR1 AOX1 AP3B2 APBA1 APBB1 APBB2 APEX1 APH1B APLN APOBEC3A APOBEC3B AQP6 ARFGEF3 ARHGAP21 ARHGEF10L ARL10 ARL6IP5 ARPC5L ARRDC4 ASF1A ASF1B ASNS ASPM ASPRV1 ASTN1 ATAD5 ATF3 ATG3 ATG9B ATOSA ATP11A ATP11C ATP2C2 ATP6V1A AURKA AURKB AZGP1 B3GALT4 BACE1 BAZ1B BBOX1 BCL11A BCL2L2-PABPN1 BCL7A BDKRB2 BEST1 BICDL1 BIRC2 BLM BLMH BMF BNIP3L BPIFC BRCA1 BRCA2 BRSK1 BSN BSPRY BUB1 C15orf62 C17orf113 C2orf66 C6orf15 C9orf152 CA2 CACNA2D4 CAD CALB1 CALM3 CALML4 CAMKK2 CANT1 CAPN14 CAPN3 CARD18 CARD6 CASP1 CASP4 CAVIN2 CCBE1 CCDC117 CCDC126 CCDC144A CCDC17 CCDC69 CCDC77 CCDC80 CCN1 CCNA2 CCNB1 CCNB2 CCNB3 CD320 CD44 CD55 CDC20 CDC25A CDC25C CDC37L1 CDC45 CDC6 CDCA2 CDCA3 CDCA5 CDCA7 CDCA8 CDK1 CDK11B CDK14 CDK18 CDK6 CDKN2A CDKN2D CDSN CDT1 CDV3 CENPE CENPF CENPM CENPO CENPW CEP128 CEP152 CEP55 CEP83 CEP85 CEP97 CERS2 CERS3 CETN2 CFAP206 CFAP298-TCP10L CFAP57 CGNL1 CHAC1 CHFR CHIC1 CHMP4A CHP2 CHRNB2 CHST14 CHST3 CHST6 CHSY3 CIRSR CIT CKS2 CLDN17 CLDN23 CLDN4 CLDND1 CLMP CMBL CNFN COA6 COL12A1 COL17A1 COL1A1 COL22A1 COL23A1 COL27A1 COL4A1 COL4A2 COL4A6 COL7A1 COL8A1 COQ8A COX17 COX7C COXFA4L3 CPA4 CPAP CPEB3 CPLX1 CPNE7 CPSF1 CPT1C CRCT1 CREBL2 CRTAM CSRNP1 CST6 CSTB CTAGE6 CTH CTNNAL1 CTNNB1 CTPS1 CTSS CTSV CXCL10 CXCL11 CXCL14 CXCL8 CXXC5 CYB561D1 CYB5D1 CYFIP2 CYP1A1 CYP4F12 CYP4F22 CYSRT1 DAB2 DAPP1 DCPH1 DCT DCTN4 DDIAS DDX11 DDX39B DDX54 DDX6 DDX60 DEFB103A DEFB103B DEGS2 DENND1B DENND2D DENND5A DEPDC1B DEPDC7 DERL1 DHCR24 DHRS9 DHX33 DHX37 DIAPH3 DISP2 DLC1 DLGAP5 DLK2 DLX1 DMGDH DMTN DNAJB9 DNASE1L2 DNTTIP2 DTL DUSP19 DUSP2 DYNC2H1 DYNC2LI1 DYNLT4 DYRK3 DYSF DZIP1 DZIP1L E2F1 E2F2 E2F6 E2F8 ECM2 EEF1A1 EEF2 EEPD1 EFEMP1 EFR3A EGFL8 EGR3 EHD1 EIF3H EIF3J EIF4E3 EIF4EBP1 EIF5A2 ELF3 ELF5 ELFN2 ELK3 ELK4 ELMOD1 ELOVL4 EMC10 EMC6 EMC8 ENDOU ENOX1 EPB41L5 EPGN EPHA4 EPHB2 EPS8 ERBB3 ERCC6L ERICH5 ERVMER34-1 ESPL1 ESYT3 EVPL EXO1 EXOC6 EXOSC5 EXOSC7 FA2H FAM107B FAM110C FAM111B FAM161B FAM177A1 FAM187A FAM241B FAM25A FAM3D FAM43A FAM47E-STBD1 FANCA FANCD2 FASN FAT2 FBN2 FBXO25 FBXO33 FBXO48 FBXO5 FBXO8 FCHSD1 FECH FEM1B FGF2 FHL1 FHOD1 FICD FIG4 FJX1 FKBP14 FKBP5 FKBPL FLOT2 FLRT2 FLRT3 FLVCR1 FLVCR2 FN1 FN3K FNDC4 FOXD1 FOXE1 FOXL2NB FOXM1 FRMPD1 FRYL FSTL1 FTH1 FUCA1 FUT1 FUT2 FUT3 FUT4 FUT8 FZD1 G3BP2 GADD45B GANAB GAS2L3 GAS7 GASK1B GBP1 GBP6 GCA GCH1 GCKR GCOM1 GDF15 GDPD3 GGACT GGPS1 GHR GINM1 GINS1 GINS2 GINS4 GJA1 GJA5 GJB4 GLDC GLIPR2 GLRX GMNN GNA12 GNAO1 GNG10 GOLT1A GP1BA GP1BB GPAT3 GPC4 GPR173 GPRASP1 GPRC5C GPSM2 GRAMD2B GRB10 GRHL1 GSDMA GSKIP GTPBP2 H1-2 H2AC8 H2BC8 H4C5 H4C8 HADH HAS2 HAUS2 HAUS7 HBEGF HCAR2 HCAR3 HDHD2 HEATR3 HELLS HERC6 HES4 HES7 HIC1 HID1 HINT2 HIPK4 HMGA2 HMGB1 HMOX1 HOMER2 HOOK1 HOXC6 HPF1 HPGD HR HS3ST3B1 HS6ST2 HSD11B2 HSD17B14 HSDL2 HSPA5 HSPB8 HTATSF1 ICAM5 IER2 IFFO1 IFI27 IFI44 IFNAR1 IFT57 IGFL3 IGFN1 IKZF3 IKZF4 IL12A IL12RB2 IL13RA2 IL18BP IL18R1 IL1B IL1R2 IL27RA IL33 IL33R IL37 IL38 IL3RA ILDR1 INA ING3 INSIG1 IQGAP3 IRF7 ISCA2 ISG15 ITGA6 ITPK1 ITPR2 IVNS1ABP JHY JPH1 JPH2 KAT2B KCNMB3 KCNQ5 KCNS1 KCNS2 KCTD11 KCTD14 KCTD17 KCTD4 KDM2A KIF11 KIF14 KIF15 KIF18A KIF20A KIF20B KIF23 KIF24 KIF26A KIF2C KIF4A KIRREL1 KLF4 KLHDC8A KLHL31 KLK6 KLK9 KLRG2 KNL1 KPRP KREMEN2 KRT222 KRT23 KRT33B KRT37 KRT75 KRT78 KRT80 KYAT1 LAMA3 LAMB1 LAMP3 LAMTOR1 LARGE2 LARP6 LAT2 LCE1A LCE1C LCE1F LCE2A LCE2B LCE2C LCE2D LCE3A LCE3C LCE3D LCE3E LCE6A LCN2 LDLRAD2 LGALS9B LGI2 LGR5 LHFPL2 LHFPL4 LIMD2 LIMS1 LMLN LMNB1 LNX1 LOC107983987 LOC122526780 LONP2 LONRF2 LPAR2 LPAR6 LPCAT1 LPCAT4 LPP LRIG3 LRRC49 LTB4R LTB4R2 LTBP2 LY96 LYPD6 MAB21L4 MAD2L1 MAFG MAGEH1 MAGT1 MAIP1 MAP1LC3A MAP3K8 MAP7D2 MAPK11 MAPK15 MARCHF2 MARCHF3 MARCHF4 MATCAP2 MBNL3 MC1R MCCC2 MCM10 MCM3 MCM7 MCRIP2 MDFIC MED30 MED31 MEGF6 MEX3A MFNG MGAT4A MICAL2 MICAL3 MINAR1 MKI67 MMP1 MMP10 MMP9 MOB3C MOB4 MOCS1 MORN3 MPHOSPH9 MPZL3 MRFAP1L1 MRM1 MRPL44 MSL3 MSRB2 MT1E MT1X MT2A MTA1 MTHFD1 MTHFD2 MTNAP1 MUC1 MUC20 MX1 MYB MYBL2 MYC MYL9 MYO15B MYO3B MYO5C NALF2 NAP1L5 NASP NAT1 NCAPD2 NCAPG NCAPG2 NCCRP1 NCEH1 NCF2 NCR3LG1 NDC80 NDE1 NDRG2 NDRG4 NDUFA10 NEDD4 NEFL NEK2 NEK7 NEMP1 NETO1 NEXN NFE2L2 NGFR NIBAN1 NID1 NID2 NKAP NMI NOLC1 NOP16 NOPCHAP1 NOS3 NPEPPS NPFFR2 NPIPB2 NPM1 NPM3 NPR1 NR1D1 NR6A1 NRCAM NRP2 NSUN7 NT5DC3 NTM NTSR1 NUDT11 NUDT4 NUF2 NUSAP1 NYNRIN OASL OBSCN OLAH ONECUT3 ORC1 ORC6 OSBP2 OSCP1 OSR1 OVGP1 OVOL1 OVOL2 P2RX4 P2RX5 P3H2 PADI1 PAFAH2 PALM PALM2AKAP2 PALMD PAPPA2 PAQR4 PARD6A PARD6B PBK PBX4 PCCB PCDHA4 PCDHB14 PCDHGA12 PCDHGB1 PCDHGC4 PCF11 PCGF2 PCLAF PCLO PCNX3 PCSK5 PDCD11 PDK4 PDLIM5 PDPN PDXP PEG10 PEX11G PEX2 PFAS PFKFB3 PGM2L1 PHACTR2 PHACTR3 PHACTR4 PHLPP2 PHYHIP PKIA PKMYT1 PKN1 PLA2G15 PLA2G2F PLA2G4A PLA2G4B PLAAT3 PLAGL1 PLAUR PLCXD2 PLEKHA7 PLEKHG6 PLIN2 PLSCR3 PLXND1 PMS1 PNPLA2 POC1A PODXL2 POLE3 POLE4 POLG2 POLQ POLR2H POP4 POPDC1 POU2F2 POU3F1 PPAN PPARD PPARGC1B PPIH PPP2R5B PRB1 PRB2 PRC1 PRDM1 PRELID2 PRICKLE2 PRICKLE4 PRIMPOL PRKCA PRKCH PRPF38B PRPS1 PRR11 PRR5L PRR9 PRRG1 PRSS27 PRXL2B PRXL2C PSD3 PSMA7 PSRC1 PTER PTGER3 PTGR3 PTHLH PTMA PTPN5 PTPRCAP PTPRZ1 PURA PVR PYGM PYROXD1 QSOX2 RAB15 RAB22A RAB30 RAB42 RAB6B RABL2B RAD51 RAD54L RALB RALGAPA2 RAP1A RAP1GAP RARRES1 RASGEF1B RASL10B RASSF3 RAVER1 RBBP5 RBM47 RBM7 RBMS1 RBP7 RDH12 RELCH RFC3 RFT1 RFX5 RGS10 RGS16 RHBG RIPK3 RIPPLY2 RIT1 RMDN2 RNASE7 RND1 RNF128 RNF138 RNF222 RNF223 RNF225 RNF39 RNFT1 ROBO4 RPP25 RPP25L RPTN RRAGC RRM2 RRM2B RSL1D1 RTCA RTF2 RTN4RL1 RUMY3 S100P S1PR3 S1PR5 SACK1C SACK1D SACK1E SALL4 SAMD15 SCFD2 SCN4B SCNN1B SCNN1D SCP2 SDCBP2 SDK1 SDK2 SDR16C5 SDR9C7 SEC24A SEC24D SELPLG SEMA3D SEMA4D SEPTIN3 SERPINB1 SERPINE1 SFR1 SGO1 SGO2 SH2D4A SH3BGR SH3BGRL2 SH3BP2 SH3GL2 SH3RF1 SHANK2 SHC2 SHC3 SHCBP1 SHISA4 SHROOM2 SIRT1 SKA1 SKAP2 SKP2 SLAMF7 SLC10A3 SLC13A3 SLC16A9 SLC25A4 SLC26A7 SLC29A1 SLC29A3 SLC30A6 SLC35A4 SLC41A2 SLC46A3 SLC5A1 SLC5A6 SLC67A2 SLC68A1 SLC6A8 SLC7A11 SLC7A4 SLC7A8 SLCO2A1 SMC4 SMIM34 SMIM7 SMPD3 SNCG SNURF SNX15 SNX16 SNX19 SNX3 SOCS1 SOD3 SOX11 SPAG1 SPAG5 SPATA13 SPATA33 SPATA6L SPC24 SPC25 SPMAP2 SPNS2 SPOCD1 SPRR2A SPRR2B SPRR2D SPRR2E SPRR2F SPRR2G SPRR5 SPTY2D1 SRGAP3 SS18L2 ST6GALNAC3 STARD3NL STEAP1 STMN3 STRN STX12 STYK1 SULT1A1 SULT2B1 SUN3 SVEP1 SVIP SYNE1 SYNM SYNRG SYT12 SYT8 TAB2 TACC3 TAF2 TANC1 TBC1D14 TBCEL TCEA1 TCEA3 TCEANC TCF3 TCOF1 TCP10L TCP11L2 TCTN2 TDRP TEAD2 TEC TEDC1 TENM3 TENM4 TENT4A TENT5B TES TFAP4 TFCP2L1 TFPI2 TGFBI TGIF1 TGIF2 TGIF2-RAB5IF TGM3 THAP12 THBD THBS1 THBS2 THEMIS2 THSD4 TIGD2 TLCD3A TLL1 TLL2 TLN2 TLR2 TM2D3 TM4SF1 TM6SF1 TM9SF1 TMCC3 TMEM109 TMEM164 TMEM170A TMEM198 TMEM200A TMEM201 TMEM216 TMEM53 TMEM61 TMEM63C TMEM70 TMEM86A TMEM9B TMPRSS11E TMPRSS4 TNFAIP3 TNFRSF19 TNFRSF1B TNFRSF6B TNFRSF8 TNFRSF9 TNFSF9 TNNI2 TNS4 TOLLIP TOM1L1 TOMM22 TOP1 TOP1MT TOPORS TOR1AIP1 TP53 TP53AIP1 TP53BP2 TPM2 TPM4 TPX2 TRAIP TRAP1 TREM2 TRIM23 TRIM32 TRIM34 TRIM45 TRIM5 TRIM72 TRIOBP TRIP13 TROAP TSFM TSHZ1 TSHZ2 TSPAN17 TSPAN33 TTC39A TTLL11 TTLL7 TTYH2 TWF1 TYMS TYR TYRP1 UBE2C UBE2Q2 UBE2V2 UGT1A1 UHRF1 UNC13A UNC13D UNC5B UPK2 UPP1 USO1 USP2 USP35 USP40 VASN VCAN VGF VPS33A VPS35 VSIG10 VSIG10L VTCN1 VWA1 WASL WBP1L WDR35 WDR62 WDSUB1 WFDC12 WFDC5 WNT3A XAF1 XKRX XPOT XRCC2 YEATS4 YOD1 YPEL4 ZBTB16 ZBTB5 ZCCHC3 ZDHHC11 ZDHHC18 ZFR2 ZFYVE1 ZHX1 ZNF114 ZNF165 ZNF18 ZNF182 ZNF195 ZNF267 ZNF28 ZNF283 ZNF329 ZNF346 ZNF35 ZNF418 ZNF48 ZNF488 ZNF530 ZNF550 ZNF551 ZNF584 ZNF615 ZNF616 ZNF618 ZNF620 ZNF672 ZNF681 ZNF689 ZNF696 ZNF709 ZWINT
Column: 41423_2025_1264_MOESM4_ESM.xlsx-Table_S7-Table_S7_List_of_the_differentially_expressed_genes_in_NHEKs_treated_with_siOVOL1_FICZ_versus_siNC_FICZ

Paper: PMC11868582 (part 1 of 2)
